Gene lists read by software from the paper's tables and supplementary files (Rummagene). Names were converted to human gene symbols, whatever the organism studied; row order is not kept.

Genes (5): SCN1A PTPRM CD302 CPED1 NEIL3
Column: atm-09-18-1465.nxml--mRNAs
Caption: risk score = cumulative addition values of (regression coefficient * RNA expression level) (see **Table 1**)  Regression coefficients used for the calculation of the prognostic risk scoresTESMINRNASE1IGF2BP1HMGA2LRP8

Genes (5): GPRIN1 DDX11 LIFR CCDC68 MTURN
Column: atm-09-18-1465.nxml--mRNAs_1

Genes (5): TESMIN RNASE1 LRP8 HMGA2 IGF2BP1
Column: atm-09-18-1465.nxml--mRNAs_2

Paper: PMC8506701
